Paper: PMC6526553
Source: Rummagene, which extracts columns of genes from supplementary tables. Genes are given as human symbols even where the study used another organism, and not in the table's order.

Column: MI2019-8709583.nxml--Name
Caption: Inc. according to the manufacturer's recommendations. The primer sequences for qRT-PCR are shown in **Table 1**  Primer sequencesIL-6TNF-αMCP-1GAPDHCCR2ICAM-1
Genes (5): GAPDH CCR2 CCL2 IL6 ICAM1
